Paper: PMC11266551
Gene lists read by software from the paper's tables and supplementary files (Rummagene). Names were converted to human gene symbols, whatever the organism studied; row order is not kept.

Column: 41598_2024_Article_67993.nxml-Table_2-Gene_name
Genes (16): CFL2 RNH1 ACP1 LTA4H STIP1 UNC45B WDR1 TUBB4B POSTN HSPB1 C3 TF ANXA2 ALB ANXA6 ADSS1
